Source: Rummagene, which extracts columns of genes from supplementary tables. Genes are given as human symbols even where the study used another organism, and not in the table's order.

Genes (8): C2, C3, C4A, C5, C6, C7, C9, RLN2
Column: e-68-o1784.pdf-0-Unnamed_0

Paper: PMC3379363
